Paper: PMC5881791
Gene lists read by software from the paper's tables and supplementary files (Rummagene). Names were converted to human gene symbols, whatever the organism studied; row order is not kept.

Column: jjw165.nxml--Cytokine_pg_ml
Caption: PBMCs at 6 months compared to baseline, while fluoxetine patients had no such effect [**Table 5**]  Comparison of CD3/CD28 stimulated cytokine concentrations in PBMC supernatants from subjects who received placebo and active treatment. Visit 1 [V1] and visit 2 [V2] concentrations compared by paired t-test. n.s. = p>0.05, *p<0.05Study entryIFN-γIL-2IL-4IL-5IL-6IL-10IL-13TNF-α
Genes (6): IL10, IL13, IL2, IL4, IL5, IL6
